Gene lists read by software from the paper's tables and supplementary files (Rummagene). Names were converted to human gene symbols, whatever the organism studied; row order is not kept.

Genes (10): TRPV4, AQP5, CFTR, SLC12A2, ATP1A1, AQP3, SLC12A1, TRPM7, SLC9A1, AQP1
Column: 41467_2022_29988_MOESM10_ESM.xlsx-Figure_6-Figure_4_a

Genes (9): SLC9A1, AQP3, SLC12A2, SLC12A1, TRPV4, CFTR, ATP1A1, AQP5, TRPM7
Column: 41467_2022_Article_29988.nxml--Gene_Name
Caption: Hercules, CA using specific primers presented in Table 1 (for human cells) and Table **2**  Forward and reverse sequences of primers for the genes used for gene expression analysis in mouse cellsAQP3AQP5ATP1A1NHE1SLC12A1SLC12A2CFTRTRPM7TRPV418S rRNA

Paper: PMC9050750
